Paper: PMC11487559
Gene lists read by software from the paper's tables and supplementary files (Rummagene). Names were converted to human gene symbols, whatever the organism studied; row order is not kept.

Column: IMT2-3-e231-s001.xlsx-S1-Unnamed_1
Genes (8): BTG2 CTLA4 CXCL13 GZMB KLRG1 LTA MKI67 TNFRSF9

Column: IMT2-3-e231-s001.xlsx-S1-Unnamed_2
Genes (8): B3GAT1 BIRC5 ENTPD1 GZMH HNF1A KLF2 TNF TNFRSF18

Column: IMT2-3-e231-s001.xlsx-S1-Unnamed_3
Genes (8): AURKB ENTPD1 FOXP1 GZMK IL2 PRF1 SLAMF6 TP53

Column: IMT2-3-e231-s001.xlsx-S1-Unnamed_4
Genes (8): CD8A GZMA GZMH IKZF4 IL18 MAPK14 RUNX1 UBE2C

Column: IMT2-3-e231-s001.xlsx-S1-Unnamed_5
Genes (8): CD8B DLGAP5 GZMB LRRC32 MAPK8 MYC TBX21 TIA1

Column: IMT2-3-e231-s001.xlsx-S1-Unnamed_6
Genes (7): GZMA HJURP IKZF2 LTBR MAPK1 PRF1 TNF

Column: IMT2-3-e231-s001.xlsx-S1-Unnamed_7
Genes (7): CDC20 CDKN2A CXCR3 ICOS LAMP1 LYST STAT5A

Column: IMT2-3-e231-s001.xlsx-S1-Unnamed_8
Genes (7): BATF CD3G FOXP3 GNLY GTSE1 IFNG TNFSF14

Column: IMT2-3-e231-s001.xlsx-S1-Unnamed_9
Genes (7): CD3D CD4 FASLG KLRD1 SATB1 TIGIT TPX2

Column: IMT2-3-e231-s001.xlsx-S1-Unnamed_10
Genes (6): CD3E CD4 EOMES HAVCR2 LAG3 SLAMF7

Column: IMT2-3-e231-s001.xlsx-S1-Unnamed_11
Genes (6): CD247 CD8A DPP4 HAVCR2 ID3 ZAP70

Column: IMT2-3-e231-s001.xlsx-S1-Unnamed_12
Genes (5): CD3G PDCD1 TCF7 TNF TNFSF11

Column: IMT2-3-e231-s001.xlsx-S1-Unnamed_13
Genes (5): CCR5 CD3D CD69 CXCR3 PRDM1
